Paper: PMC12903229
Gene lists read by software from the paper's tables and supplementary files (Rummagene). Names were converted to human gene symbols, whatever the organism studied; row order is not kept.

Column: 12967_2025_7575_MOESM2_ESM.pdf-0-Gene
Genes (8): CCL20 CSF2 CXCL3 CXCL5 EPCAM NANOG SOX2 TNF
